Paper: PMC7648871
Source: Rummagene, which extracts columns of genes from supplementary tables. Genes are given as human symbols even where the study used another organism, and not in the table's order.

Column: JRI-21-298.nxml--Gene
Caption: related functions from OMIM and UniProt. Genes’ function related to spermatogenesis is presented in **table 3**  Genes’ function related to spermatogenesisUNIPROTNDUFAF3PRKAR2AZMYND10CDC25AIQCF1PHF7DNAH1NKAPLTRIM27GPX5SPAG6HRASLS5CELF1PLA2G16TEX40OVOL1CATSPER1CCDC87DMRTC2TEX101LIPEGGNAPDHSCADM4ETV2CATSPERGBNC1VCY1
Genes (27): BNC1, CADM4, CATSPER1, CATSPERG, CATSPERZ, CCDC87, CDC25A, CELF1, DMRTC2, DNAH1, ETV2, GGN, GPX5, IQCF1, LIPE, NDUFAF3, NKAPL, OVOL1, PHF7, PLAAT3, PLAAT5, PRKAR2A, SPAG6, TEX101, TRIM27, VCY, ZMYND10
